Source: Rummagene, which extracts columns of genes from supplementary tables. Genes are given as human symbols even where the study used another organism, and not in the table's order.

Genes (7): DKC1, PUS7L, PUS1, RPUSD1, TRUB1, PUS7, RPUSD3
Column: Table1.XLSX-Table_S1-Table_S1_Prognosis_analysis_was_conducted_in_different_subgroups_stratified_with_pathological_grade_and_IDH_status
Caption: Click here for additional data file

Paper: PMC8804349
